Paper: PMC3949140
Source: Rummagene, which extracts columns of genes from supplementary tables. Genes are given as human symbols even where the study used another organism, and not in the table's order.

Column: v1.xml-Table_II-Gene_Name
Genes (5): PABPC1, RPL3, RPL32, RPL5, XPO5
